Gene lists read by software from the paper's tables and supplementary files (Rummagene). Names were converted to human gene symbols, whatever the organism studied; row order is not kept.

Genes (5): VTCN1 AXL PDGFRB PECAM1 CD68
Column: 41523_2026_1025_MOESM1_ESM.pdf-23-Channel_3

Genes (6): CD274 CD4 CD163 MMP9 CD8A CD44
Column: 41523_2026_1025_MOESM1_ESM.pdf-23-Channel_4

Paper: PMC13796851
